Paper: PMC9822106 (part 28 of 178)
Source: Rummagene, which extracts columns of genes from supplementary tables. Genes are given as human symbols even where the study used another organism, and not in the table's order.

Column: pcbi.1010761.s009.xlsx-Endo_GEMs-V3018
Genes (23): ULK4, SH3TC1, PLPP1, GJA1, ZC3H7A, ZNF211, PGBD2, CERK, NRROS, DIS3, CRCP, CLCN5, GABARAP, ERRFI1, CWF19L2, RRP12, VPS45, OSBPL10, ASGR2, ARNT, TTLL4, HOOK3, AARSD1

Column: pcbi.1010761.s009.xlsx-Endo_GEMs-V3019
Genes (26): PGAP1, SLC46A3, LYSMD3, ZMAT1, ZC3H10, ZNF227, TMEM143, PPFIA1, FADS3, ZNF585B, SNX14, ACLY, SMPD1, FDXACB1, GHRL, ID3, TBK1, TASOR2, CCL4L2, EP400, PM20D2, TP53I11, DNAJB4, CRY1, TMEM170B, RUNDC1

Column: pcbi.1010761.s009.xlsx-Endo_GEMs-V3020
Genes (24): KLHDC10, MLKL, CDKN2D, ATXN3, SMIM14, TK1, KAT6A, ANKRD28, SLC35E3, LMBRD2, QRSL1, LIMS2, NBR1, MCM5, CD81, C1orf56, NCOR2, GLUL, DIDO1, SOX4, TNXB, ITGA9, ZC3H6, SENP6

Column: pcbi.1010761.s009.xlsx-Endo_GEMs-V3021
Genes (25): CREB3L2, FCHSD1, TAOK1, DHRS1, TNFAIP2, FBXO38, AP3M2, ATF2, SLC25A26, IRF9, SPRY1, RNGTT, AKR1C3, RPS6KB1, ANKRD13A, CCN2, ATXN1, NRGN, TRMT10B, MYLK, ADAT1, NINJ2, KRT6C, C1R, MORC3

Column: pcbi.1010761.s009.xlsx-Endo_GEMs-V3022
Genes (25): NBL1, FNDC3A, ARHGAP17, MCM7, RIT1, FAM8A1, UAP1, XBP1, CD3G, CMC1, CYGB, SLC27A3, GDPD5, CMIP, GMFB, AMPD3, CCN1, TMEM41B, AP2B1, USP9X, FOXJ2, UBE4B, EGR3, PAPOLG, ZNF28

Column: pcbi.1010761.s009.xlsx-Endo_GEMs-V3023
Genes (25): CYB5D1, COL10A1, RFFL, CXorf38, ATXN1L, FAM184B, ATF2, B4GALT5, HILPDA, PRKAB2, CDKN2A, MMGT1, DCAF1, ZNF48, PRMT7, SLC49A3, MARF1, TRIB2, COL4A2, PRKRIP1, ARL8B, TLR4, CXADR, ARMCX3, FUT4

Column: pcbi.1010761.s009.xlsx-Endo_GEMs-V3024
Genes (27): ZNF100, NPEPL1, ITPKB, TSHZ1, SAMD4A, ZDHHC17, GPR82, GCNT2, ZNF747, SOS2, DCP2, PHF6, FBLN7, IGHMBP2, APAF1, LYSMD3, GARRE1, HYCC2, OAS2, VEGFA, TUBB6, METTL4, ZNF280D, MALT1, ABCA1, DKK3, ATXN1L

Column: pcbi.1010761.s009.xlsx-Endo_GEMs-V3025
Genes (28): COXFA4L3, TMCC3, MBTD1, HIRA, PLIN2, OTUD1, MKNK1, RFXAP, EIF3C, SGIP1, NSUN6, S100PBP, MARCKSL1, MADD, ZC3H12A, PER1, CWF19L2, IL24, ARMC7, ORMDL3, TMEM181, NPDC1, UBE4A, CASP10, PTER, SAMD10, SMAGP, ZNF507

Column: pcbi.1010761.s009.xlsx-Endo_GEMs-V3026
Genes (28): TRIB2, AHI1, KBTBD7, ARMC5, AP4B1, PNPLA8, ITGA10, LYPD3, ZC3H10, TBC1D14, RIN3, CPQ, CNBD2, SETDB2, LDLR, PDE12, DKK3, CCL21, ZNF776, DLG4, AASDH, PCIF1, TRAPPC11, S100A7, NUDCD3, ZNF75D, NCK2, ANGEL2

Column: pcbi.1010761.s009.xlsx-Endo_GEMs-V3027
Genes (28): SP2, TRIM52, PCED1A, ZNF770, TUBGCP5, RESF1, NT5C3A, GALNT2, TMTC2, AP5B1, UGGT1, DBT, CWF19L2, BEX4, C1GALT1, HCFC1, MDM4, KCTD20, PNPT1, FBRS, NXF1, CASP10, PHLDA1, MED26, LGMN, ZNF528, SLC30A7, OASL

Column: pcbi.1010761.s009.xlsx-Endo_GEMs-V3028
Genes (24): ST8SIA4, FHIP2A, TIAM1, P4HA2, ZNF770, ERGIC1, IKBKE, TRIM66, PPIC, KDM4B, CYB5R1, KDM2A, CA11, METTL22, GTF3C1, RALGDS, PTPRB, TINAGL1, METTL3, SLC16A11, ACYP2, RFNG, PTPN9, PDGFD

Column: pcbi.1010761.s009.xlsx-Endo_GEMs-V3029
Genes (25): STC1, SF3B3, MYO7A, NTRK1, SLK, SF3A1, SLC5A3, PPM1K, AP2B1, MMGT1, PARP10, STAT5A, B3GNT5, IL36G, RAMP2, ATF3, L3MBTL3, CCDC9, CAPRIN2, TNFRSF10A, ING1, GARRE1, NTHL1, SP2, MBD6

Column: pcbi.1010761.s009.xlsx-Endo_GEMs-V3030
Genes (28): MTG1, ANGEL2, AP4S1, EPHX2, SLC31A2, TWIST2, NCOA6, SMAD4, BAG5, LARP4B, ABCB1, MYADM, IFRD1, HSPB1, XPC, WDFY1, GUCY1A1, RESF1, AP5B1, PLVAP, ZNF184, NOL10, STRN, SEL1L3, TIMP2, GM2A, MANBA, IGFBP5

Column: pcbi.1010761.s009.xlsx-Endo_GEMs-V3031
Genes (23): CLEC11A, ATP11B, MAP3K7, TRIB3, MRNIP, GDPD1, MEMO1, PHLDB3, HBA1, FKBP11, EGR1, GDF11, BTN3A1, SMC1A, RBM26, ZBTB38, TNC, TENT2, ACLY, TMED8, SGF29, SLC39A10, RABEP2

Column: pcbi.1010761.s009.xlsx-Endo_GEMs-V3032
Genes (27): GJA4, CD33, LTBP4, STX11, WHAMM, BTN3A3, THRA, MFAP4, PLAUR, TRIM14, ZC3H6, NGLY1, VPS50, ANKRD49, NFIB, ADAT1, ANO9, MBTD1, C2orf42, CPAMD8, LGALS8, PPP1R10, CLDN15, ERCC5, ZNF677, DNAJC5, STARD3

Column: pcbi.1010761.s009.xlsx-Endo_GEMs-V3033
Genes (26): METTL3, BCOR, PHAF1, DIDO1, EID2B, ZNF665, CLASRP, SNRNP48, CCNL2, GATAD2B, FBXO32, UBE4B, IGFBP3, MCM9, ZNF420, SPAST, IKBKE, TCF4, FEM1B, PDE4DIP, TSPYL2, ZRSR2, ZNF830, SDR39U1, SMAD5, RNF113A

Column: pcbi.1010761.s009.xlsx-Endo_GEMs-V3034
Genes (28): WWP1, NFATC1, SLC2A1, LIPE, GMIP, RHBDD1, HSD17B7, INTS3, ZNF83, DYNC1LI2, TTPAL, LRCOL1, CSAD, ETNK1, CCNT1, S100PBP, PLIN2, CBFA2T2, RNF111, TMEM65, ZBTB48, RFX3, STC2, GDPD5, PGAP3, EIF2AK3, RBSN, GHRL

Column: pcbi.1010761.s009.xlsx-Endo_GEMs-V3035
Genes (27): ZBED5, CAPN10, BICD1, CALHM2, TSC1, RAD51B, ARID4A, AP5M1, RBM27, PXK, GBA2, CTCF, PHACTR4, TLE3, ARMCX5, UFL1, RFLNB, SPATA20, GJA4, CRIP2, ZNF439, FEM1B, NFATC2IP, INKA2, ATP13A2, ZMYM5, TUBB6

Column: pcbi.1010761.s009.xlsx-Endo_GEMs-V3036
Genes (27): AP3M1, TMEM100, CNPPD1, ATXN7, CNOT9, ACYP2, RELN, XIAP, STK11, VPS33B, ZFX, PGAP6, LYN, SESN1, SYNE2, ABCA5, UBR3, PUM1, ABHD2, PRRT2, PHF21A, CYP2R1, TOP2B, TRAF6, ATP10A, TINAGL1, PASK

Column: pcbi.1010761.s009.xlsx-Endo_GEMs-V3037
Genes (28): ARMCX5, ZNF776, SCT, ITGA6, DAPK2, LIX1L, DCN, UBE2Q1, ARHGAP29, ITPRID2, WDR37, CRIM1, H2AC25, PGAP6, TIRAP, BPGM, ADM, IL6ST, PILRB, MYO15B, ZNF493, ID1, PDPN, ECM1, TLE3, CD70, RECQL, PHTF2

Column: pcbi.1010761.s009.xlsx-Endo_GEMs-V3038
Genes (28): NCOA7, VPS54, DCTN4, CTSK, GALNT10, LUM, ERGIC1, N4BP1, SH2B2, TNRC18, ITGA2, RBSN, NUDCD3, NOCT, IFITM3, NFKBIB, SPRR2B, CDKN2AIP, CDS2, SLC39A9, ZNF26, CALML5, HACE1, NCAM1, CXorf38, CENPC, CNN3, CHUK

Column: pcbi.1010761.s009.xlsx-Endo_GEMs-V3039
Genes (28): FSAF1, PANK2, SCYL2, ZNF484, RNF146, STAT6, NVL, HOXD9, IRF2BP2, DENND3, RHOBTB3, ZC3H12A, SAMD9L, MTMR4, ZNF784, PIF1, ZNF669, SERINC5, ZMAT1, INPP5F, CPE, B3GNT7, HENMT1, LTB, ATP6V0A2, ZNF557, OXSR1, BCL2L1

Column: pcbi.1010761.s009.xlsx-Endo_GEMs-V3040
Genes (24): MSL2, TMEM80, PGM2L1, MCM5, LRRC75A, C2orf68, ARL5B, ZNF548, NUP58, SCN1B, GOLGB1, EHMT1, TMEM45A, ZNF502, LRRC32, ZNF524, GPR27, TXNRD1, SFI1, IGIP, SYNPO, ZNF517, CSTB, RABGEF1

Column: pcbi.1010761.s009.xlsx-Endo_GEMs-V3041
Genes (25): HIPK1, COXFA4L2, USP9X, ZNF592, PLXDC2, WWC3, IER5, SELENOP, ATP1B3, PTGS1, ARHGAP29, PLCG2, STARD3, ZNF644, TTC31, POLRMT, PGGT1B, NF1, NFIB, SMIM43, POGLUT1, ASXL2, MAN2A2, GAB3, RALGDS

Column: pcbi.1010761.s009.xlsx-Endo_GEMs-V3042
Genes (23): EFNA1, DPF2, MTRFR, SPAST, BNC2, NHSL2, RRM2, ZNF331, SEMA3A, ZBTB39, TRPS1, NRIP1, JUN, DHFR2, LETMD1, STAT5B, FMO4, PDLIM1, CKAP2, GK5, ATMIN, NECTIN2, SLC23A2

Column: pcbi.1010761.s009.xlsx-Endo_GEMs-V3043
Genes (29): DENND10, SPMIP4, MINDY1, TBC1D5, CCL2, MON2, KIF13A, RABL2A, SEMA4A, MED13L, DDI2, ZNF692, MDM4, JAK2, MAP3K14, RBMXL1, RFTN1, BNIP3, SORBS2, NBR1, USP28, ARID4A, ZNF225, LYPD3, DYNC1LI2, BAHD1, PPBP, RPS6KB1, ARAP3

Column: pcbi.1010761.s009.xlsx-Endo_GEMs-V3044
Genes (29): FAM111A, SERPINI1, RNF111, ATXN7L1, ZBTB41, ASS1, STRN, DOCK9, ASAP1, ZNF37A, MCF2L2, ZNF548, PTPN9, ENC1, ORMDL3, MAP7D3, GADD45A, ADAM19, VRK3, FURIN, GIMAP5, MALL, GCLM, ZNF28, PPM1A, SLF2, SLC25A38, PRR5, ZNF26

Column: pcbi.1010761.s009.xlsx-Endo_GEMs-V3045
Genes (26): CTSB, CWF19L1, KIAA1143, TNFAIP6, MTMR10, SGTB, ANKRD37, LOXL2, VPS33B, MBD6, APLNR, ATG14, ZNF302, IKZF5, LSR, SIDT2, TAF1, H2BC15, ANKHD1, TPD52, AGAP6, CLASP1, PPP2R5A, DNAJB4, NUP50, GMCL1

Column: pcbi.1010761.s009.xlsx-Endo_GEMs-V3046
Genes (25): ZNF726, PDLIM3, CXCR2, USP19, NNMT, MAPK11, ZNF134, ZNF331, ANKZF1, ZMIZ1, CNNM3, XPO4, SRGAP2B, ABCA5, AMMECR1, TMEM143, FAABTP, PDS5B, ARRDC4, CDKAL1, SNX29, ADGRG1, GPR137B, FN1, XPNPEP3

Column: pcbi.1010761.s009.xlsx-Endo_GEMs-V3047
Genes (25): SOCS5, LAPTM4A, TTC7A, TCTN3, ZBTB43, CAVIN2, TSC1, DHRS1, HAS2, LMO2, MMRN2, SYNPO, BMP2K, ZSCAN25, EHMT2, PDLIM3, JSRP1, DLC1, PIP4P2, DTX3L, GRIPAP1, FOXJ2, FBRS, USP24, FOSL2

Column: pcbi.1010761.s009.xlsx-Endo_GEMs-V3048
Genes (27): TFCP2, NACA2, MAST4, GRK5, MED16, KLF9, RNF130, PHAF1, TOR1AIP1, CAVIN2, H2AC6, OXR1, ZBTB14, NUP58, JADE1, RAMP1, USP53, SLC23A2, PECR, RUFY1, UBE4A, NICN1, NAP1L2, ZNF254, PLEKHO2, BLOC1S3, PPWD1

Column: pcbi.1010761.s009.xlsx-Endo_GEMs-V3049
Genes (26): PRDM8, ZC3H18, YPEL2, UBE2Q1, MFSD8, SLC37A3, TRUB1, UBXN11, LATS1, GOLM2, GRAP, PPP6R3, RNF122, LDLR, AP3M2, ZNF500, RSAD1, SS18L1, YTHDF3, DRC12, KIAA0232, TUT1, ZBTB2, PATJ, KPNA5, KMT2D

Column: pcbi.1010761.s009.xlsx-Endo_GEMs-V3050
Genes (27): CRLF3, PHC2, SCAMP4, UBQLN2, ASXL1, RASSF7, CTDSPL2, DMXL2, PRKCE, CGRRF1, CUL5, SORBS2, ERCC5, MARCKS, GPHRB, TEP1, GMIP, PRDM1, EIF2AK3, RNF6, RREB1, LRRC8D, PEX26, GRHL1, SCG5, F2RL3, SPHK2

Column: pcbi.1010761.s009.xlsx-Endo_GEMs-V3051
Genes (27): KLHL2, HECA, APOL1, NOL9, AGA, LARP4B, ARHGAP1, DCUN1D1, SIRT1, SH2B1, CA11, MPV17L, OLFML3, CLDN15, PHLDB3, SPRR2D, GMFB, ADAT2, ADAMTS1, EGFL7, MBOAT7, RND3, RARA, PTCRA, ADARB1, PIDD1, METTL22

Column: pcbi.1010761.s009.xlsx-Endo_GEMs-V3052
Genes (27): AKAP8, SUN1, PIBF1, EFNA1, BCL3, SMAD4, SPRY1, ZNF787, PEX6, PER1, SGIP1, FBXL20, MADD, ZBTB14, EZH1, HEATR3, TAOK1, ZNF814, IQSEC1, ABCA4, OXSR1, DCUN1D1, MRPL1, CLDN5, AGTPBP1, SNRK, C1orf21

Column: pcbi.1010761.s009.xlsx-Endo_GEMs-V3053
Genes (27): RGS3, ZNF91, HFE, CALCRL, SNTB2, TYMS, ZNF383, GSN, FOSL2, PLEKHM1, C17orf67, PAN3, ZNF37A, MAP4K2, ZMYM5, EPG5, ZNF143, MAP2K7, BLVRB, THAP5, PCDH12, PLAGL2, EMILIN2, POLR2M, PDLIM5, XIAP, CCDC102B

Column: pcbi.1010761.s009.xlsx-Endo_GEMs-V3054
Genes (28): MTMR3, CPNE7, BTG2, LGALS8, ST3GAL5, TIGD1, ZRSR2, TMEM107, APLN, ACOT7, GTF2IRD2, GNAQ, DUSP14, SETDB1, MYO15B, KRT5, CFB, MATN2, DLL4, ZNF347, KLHL20, FNIP2, FRAT2, SLC71A2, SLC2A3, LPCAT4, FAM111A, GMFB

Column: pcbi.1010761.s009.xlsx-Endo_GEMs-V3055
Genes (26): ITPR2, CUL5, ZNF665, PDK3, STC1, CCDC97, HPSE, RAP1GDS1, POLG, IL3RA, VPS13C, MLXIP, LLGL2, GIMAP5, NPHP3, CLK4, KDM2A, PIK3R3, FBXL4, KIF1B, MVB12B, CLASP2, TTLL3, TMEM63A, SETD1A, POLR2M

Column: pcbi.1010761.s009.xlsx-Endo_GEMs-V3056
Genes (26): SLC18B1, C19orf47, PNPLA8, SLC2A6, MTMR12, SMNDC1, RASGRP3, NINL, ING1, LRRC32, H2BC5, BEND7, SF3A1, SLC25A44, ZNF839, PLPPR2, MED1, ZNF688, RRAS2, RAB9A, EZH1, COL1A1, MDC1, FURIN, FAM78A, PDPK1

Column: pcbi.1010761.s009.xlsx-Endo_GEMs-V3057
Genes (28): ZNF439, RASSF2, BRF1, SDE2, TDRD9, ZBTB11, SLC16A3, LDLRAD4, RDH11, LYL1, HPS3, MTG1, WASHC1, CBLL1, NCOA7, TMUB2, MLLT6, TRIB3, OXNAD1, AKAP10, TUBD1, VPS50, THBS1, PAXBP1, MTA2, AQP3, ZNF266, XRCC4

Column: pcbi.1010761.s009.xlsx-Endo_GEMs-V3058
Genes (27): ICA1, CCNT1, FBRSL1, NR2F2, PDLIM1, HEG1, RELT, PIBF1, SPATA6, FBXL4, POGK, PXDN, HOXD8, GMEB2, RUBCNL, PCGF3, FNDC3B, HSDL1, EZH1, CHMP7, RALGDS, SARDH, FUT8, LRBA, ZBTB49, RAP1GAP2, MED15

Column: pcbi.1010761.s009.xlsx-Endo_GEMs-V3059
Genes (25): CRLF3, PLCB1, BORCS6, CRYZL1, THAP2, PRKRIP1, HSPH1, FHIP2A, TUBA1B, TTC7A, C1orf56, INTS4, FBXO44, VIRMA, FBLN1, DNAJC5, VPS33B, SMG5, NLRP1, SMAD3, TPK1, SLC10A7, NR1D2, ANXA3, SFSWAP

Column: pcbi.1010761.s009.xlsx-Endo_GEMs-V3060
Genes (27): EMP1, CSKMT, CERT1, FAM228B, PPP3CB, PPM1A, U2AF1, TSLIG3C, FGFBP3, TCOF1, ZNF277, DRC8, UBXN2A, NBL1, BRD1, IST1, NAIF1, CPSF2, GABPB2, MAPK11, STXBP3, MAP1B, SETD4, RFX1, USP28, CIDEB, STXBP5

Column: pcbi.1010761.s009.xlsx-Endo_GEMs-V3061
Genes (25): KRT16, BRWD3, CLK4, IGF2, HOXD9, MYO1F, TYW5, ZMYND11, SLCO2A1, TFPI, KMT2D, ARHGEF15, SELE, METTL16, FYCO1, LRRC75A, TCIM, TBC1D5, QTMAN, GALNT7, PPP1R10, ATXN2, ZAP70, ZNF780A, ELK3

Column: pcbi.1010761.s009.xlsx-Endo_GEMs-V3062
Genes (29): PBX3, LAYN, ARHGAP17, EXOC6, SELENOO, HIRA, ATP5MGL, FHIP2B, SEC23A, CNST, NEDD9, MCM7, PABIR3, RAB4B, CAMK2G, SWAP70, GIMAP7, HMOX1, NBR1, BDKRB2, DDX39B, CDYL2, TMEM62, ZBTB4, TET3, HACD4, TCTA, NHERF2, ITPR1

Column: pcbi.1010761.s009.xlsx-Endo_GEMs-V3063
Genes (26): EHMT1, MIEF1, TNFRSF21, TMEM267, DOT1L, FAM174B, INPP5B, BMI1, SATB1, TCTA, LENG8, RCAN1, ZNF83, SLC8B1, AGAP2, LEPR, ZSWIM1, AGER, KRT6C, ADCY4, ADAMTS10, NCOA4, DYNC2I1, TOP3A, BRD1, LIX1L

Column: pcbi.1010761.s009.xlsx-Endo_GEMs-V3064
Genes (23): B4GALT1, CCDC126, STAU2, RFX5, HSPA1A, USP33, MED17, NEDD9, CHERP, MSRB1, TCTN3, LCOR, MPZL2, ZSCAN18, CYGB, ERO1A, GNA13, WFDC2, MLLT10, UMAD1, DCAF16, DDX60, MOSPD2

Column: pcbi.1010761.s009.xlsx-Endo_GEMs-V3065
Genes (26): DCAF1, PLAUR, SECTM1, KDM4B, BTN3A3, ZNF227, TTBK2, GIMAP6, PAQR8, EPB41L3, INTS6L, ATAD2, ATP2B1, XPO1, ZNF287, ZSWIM9, FBXO11, TOX2, ATP1B1, TCF4, PDS5A, TPCN2, ASXL2, PPP1R16B, PRPS1, ATAD2B

Column: pcbi.1010761.s009.xlsx-Endo_GEMs-V3066
Genes (28): FUOM, STAB1, QTMAN, RFXAP, PRKACB, EPB42, BEX5, STX17, NOL10, EHMT1, FST, TRIB1, ATF5, ZKSCAN8, C1orf162, NECAP1, MPRIP, BCAM, GARRE1, PATJ, CABIN1, MARF1, RAB4B, PIGM, OASL, MMP17, HDIP1, GABBR1

Column: pcbi.1010761.s009.xlsx-Endo_GEMs-V3067
Genes (25): MYOM2, TMEM86B, FCSK, CSRP2, TFF3, ZNF107, SLF1, HERC1, MAPRE2, TRIM13, KLHDC1, NOTCH4, WWTR1, THBD, CEPT1, PRR4, SEL1L, RCHY1, MAP4K2, HEATR3, OSBPL11, DUSP23, CPLX1, PNP, PARP8

Column: pcbi.1010761.s009.xlsx-Endo_GEMs-V3068
Genes (27): TTC38, EBF1, ABR, SLC38A10, NCALD, GMFB, LACTB, MSRB1, UBOX5, JHY, S100A14, GSR, VRK3, ELMO2, CDS2, XRRA1, SH3YL1, SNAI1, DIAPH2, ZBTB4, AKAP12, TRIM33, VPS54, COL8A1, IFIT1, AMDHD2, ARHGEF3

Column: pcbi.1010761.s009.xlsx-Endo_GEMs-V3069
Genes (25): BLTP1, HES1, TSPAN7, TBC1D19, TIE1, MAN2B1, OSTM1, KIDINS220, STAT2, MKLN1, XPO6, RBM26, KRT14, ZNF101, CYB5R1, EIF4E3, AFTPH, CEP85L, LYRM9, ZNF169, C11orf71, USP11, EBLN2, CD1A, RHPN1

Column: pcbi.1010761.s009.xlsx-Endo_GEMs-V3070
Genes (26): SLC23A2, CCL23, VAV3, ADAMTS6, LACTB, TSC22D1, CMTR2, ZNF91, NPDC1, CWC25, SMIM14, XPA, ZKSCAN8, TMEM170A, SLCO4A1, CLEC2D, RCBTB1, IPMK, ANKRD52, BTK, NBN, SUSD1, PMS1, NEK9, OCEL1, USP22

Column: pcbi.1010761.s009.xlsx-Endo_GEMs-V3071
Genes (27): BIRC5, PLAC9, MYSM1, ZNF419, MEGF9, HELQ, LMNB1, RBM12, COG8, TBXAS1, NCKAP5L, ZNF33A, ASPSCR1, DNMT3A, HACE1, MAP3K12, ZNF544, LMNA, CSNK1G3, RUFY2, AP1M1, S100A11, BATF, DOP1A, CNOT9, TNFRSF10D, GNB5

Column: pcbi.1010761.s009.xlsx-Endo_GEMs-V3072
Genes (27): NRF1, PPP1R16B, CSF1, DOP1A, ZNF689, CNOT11, PAFAH2, C2CD3, ZBED5, MCM7, PDE12, SORD, WDFY2, SH3BGRL2, TARBP1, TRAPPC9, LBH, TLR5, ZNF451, JUP, CD93, KIAA2013, PRR5, CHORDC1, FBRS, USP4, CCSAP

Column: pcbi.1010761.s009.xlsx-Endo_GEMs-V3073
Genes (28): RAB29, CEBPB, LTO1, HERC4, L3MBTL4, TUT1, ADGRL4, THADA, KLHL8, HPSE, DNAAF2, CAPN12, ITGAE, G2E3, PDK3, ZC3H18, GBA2, ZNRF1, SHC1, TUBB2A, ZNF595, MGRN1, BCDIN3D, REL, BTN3A1, SOCS3, SYNC, HAUS2

Column: pcbi.1010761.s009.xlsx-Endo_GEMs-V3074
Genes (28): ULK4, QSOX1, TNFRSF4, FAM228B, RFX2, RRN3, SNAPC4, TAB2, FMO4, ZMYM3, SYNC, IL23A, TSPAN1, CDS2, H2AZ1, PPM1M, THAP6, ZNF821, DMAC2L, ATG2B, MME, KDM3B, ABCC10, CHD3, YOD1, SYNPO, PGAP1, MDC1

Column: pcbi.1010761.s009.xlsx-Endo_GEMs-V3075
Genes (26): ICE2, AKAP10, ATP6V0A2, ISG20, LAMC2, CHCHD6, EPB42, DCLRE1C, MAN1A1, MEI1, ZNF282, NAA25, FBXL17, LGMN, HDAC7, PARP8, ZNF417, SERPINB9, FSCN1, DDX60, SKI, ICOS, CDK19, ATF5, MAP3K8, SULT1A3

Column: pcbi.1010761.s009.xlsx-Endo_GEMs-V3076
Genes (29): ZNF738, DCP1A, ZNF862, ARL14EP, CAPN7, RNF113A, NOL12, ZHX2, HYAL2, SYNE1, PAEP, MXD1, METTL15, ITIH5, F8A3, SENP6, ASXL1, MDM4, ZNF770, NAP1L5, CPE, HOOK3, CLCN7, ZNG1B, MAP3K11, TAOK2, TBC1D15, TBL1X, HES1

Column: pcbi.1010761.s009.xlsx-Endo_GEMs-V3077
Genes (26): CDC42EP3, FGF7, SEMA6B, VCAM1, PIK3C3, COL6A3, CMIP, PRH1, TP53INP2, ZEB1, TMEM267, CAV2, TMEM135, EBLN2, AQR, ITGB2, NUDCD3, ARID4A, ZDHHC18, MED16, SQLE, DDX60, ODAPH, SIMC1, PTPRN2, MBD5

Column: pcbi.1010761.s009.xlsx-Endo_GEMs-V3078
Genes (27): DGKA, SDE2, STXBP2, MAGIX, TNIK, SHROOM1, SETD4, PPIF, TM6SF1, PRKD3, FURIN, FEM1A, AFF1, IGSF8, ZNF692, RNF135, SUPT20H, INPP5B, UNKL, FCHSD1, CSF3, POLM, ID2, CNTRL, CPAMD8, ZNF570, CDYL2

Column: pcbi.1010761.s009.xlsx-Endo_GEMs-V3079
Genes (28): TUBGCP2, ARIH1, PPP1R3D, RASA2, GARRE1, LDB2, LYRM9, PRCP, AKTIP, HEG1, XPO1, S100B, SPATA13, ZNF267, CYRIA, TRAF3, TMTC2, TMEM127, MSL1, ASAP1, GIMAP8, RCOR3, DUSP2, NT5C2, PHKG1, ZCCHC10, MKNK1, LY75

Column: pcbi.1010761.s009.xlsx-Endo_GEMs-V3080
Genes (26): RGS14, NBPF9, CCR5, PIGA, FLT4, LGALS3BP, SLC2A11, ELMO1, DBF4, TCHP, CYP4V2, ST3GAL1, SBNO2, BBS2, RALGAPA1, SLC25A42, PMP22, ZMAT3, NUDT7, SLC10A7, ABAT, PPTC7, PNPLA8, ZNF263, TIGD1, TMEM143

Column: pcbi.1010761.s009.xlsx-Endo_GEMs-V3081
Genes (28): TXNDC16, CDH13, INSR, GRAP, ADAMTS5, TUBGCP6, ZNF141, HGSNAT, PPP6R2, TCF7, TRAPPC11, SPRR2B, RAB3D, C11orf71, FHIP2B, GAN, CHD8, CDK11A, PELI3, ZBTB33, HIRA, TMPRSS11E, AP5M1, TENT4A, CALHM6, CDKAL1, EZH1, LAPTM4A

Column: pcbi.1010761.s009.xlsx-Endo_GEMs-V3082
Genes (27): SIRT1, MIIP, PRKCH, OTUD7A, F8A1, EFR3A, NEIL2, ITFG1, MAP2K6, NUAK1, TRAF3, DIPK2A, ABCB10, ELP2, PMCH, SEC24C, PCGF3, RBM34, ELMO2, ZNF600, WASHC2C, PHC2, ABI3, RABGAP1, TMEM170A, ZFP82, FBXO33

Column: pcbi.1010761.s009.xlsx-Endo_GEMs-V3083
Genes (27): SGPP1, E2F3, MAP2K4, HOXB4, TMEM80, ZRSR2, ATAD2B, HELLS, THAP5, HSPBAP1, FLVCR1, FBLN2, ZMIZ1, FEM1A, POU2F1, PHACTR1, ATG2A, KRT8, MARF1, ZNF274, COX7A1, PIK3R3, ERRFI1, PHACTR4, STXBP5, IRF4, TAS2R14

Column: pcbi.1010761.s009.xlsx-Endo_GEMs-V3084
Genes (28): RUNDC1, TRIM66, METTL17, LAMC1, SIRT1, ZNF879, TIPE1, ZSCAN16, MAP3K10, USP22, YPEL2, CCDC141, PRKAR2B, THAP2, STMN3, FSCN1, SLC71A2, SNAPC4, PDE9A, SLC25A45, NEDD9, LYRM7, JAG1, ACADSB, PRKAG2, LYRM1, LPCAT1, PPFIBP1

Column: pcbi.1010761.s009.xlsx-Endo_GEMs-V3085
Genes (28): NPHP3, RANGRF, TUBA1A, CD83, ZBTB26, RAB30, GHRL, AGO1, MTMR12, SCAPER, MIEF1, ETNK1, EXOC6, RAPGEF1, SHISA2, TSHZ1, HELLS, LTA, TSPYL4, ZDHHC7, SLC7A6OS, OTUD3, ZNF799, METTL8, BATF3, CNOT8, WWC3, UBXN11

Column: pcbi.1010761.s009.xlsx-Endo_GEMs-V3086
Genes (26): EXOSC6, APOD, MMRN1, UBQLN2, ERRFI1, MIA3, FRS3, APOBEC3C, EXOC1, CSRP2, BCAM, ENO3, KDM3B, SLC9A8, FEZ1, PPFIBP1, SEC23A, EML4, HIGD1B, GABARAPL1, CCDC152, VPS18, WDFY2, S100A13, ASAP1, TPPP3

Column: pcbi.1010761.s009.xlsx-Endo_GEMs-V3087
Genes (26): GCLM, TPK1, LENG8, SMG7, TMUB2, RAI14, PARP12, PPIC, DCUN1D1, LYNX1, CAMK1D, PIK3R3, NCAM1, TFCP2, MEF2A, LMCD1, ZNF212, ZNF595, LTC4S, VTI1A, ZNF182, THBD, CPNE5, RSAD2, SPRR2A, YBEY

Column: pcbi.1010761.s009.xlsx-Endo_GEMs-V3088
Genes (26): TASOR2, TNF, RASA3, NPEPL1, PAQR8, SLC14A1, ZNF668, ADAMTS9, TRIM35, MYLIP, SLC31A2, PPP1R14B, FUOM, EAF2, ECD, EFHC1, VEGFA, ABHD17A, GALNT10, BDP1, PPM1M, NEIL2, LAMB2, C3orf62, RABEP2, WDFY1

Column: pcbi.1010761.s009.xlsx-Endo_GEMs-V3089
Genes (25): CCNT1, CAPG, CAPN10, DMXL1, TTC32, PANK3, UBR2, ITGA9, B3GNT7, U2AF1, TMEM192, MIOS, YY2, TUBA1A, TMEM127, ZFP62, SCYL3, SMNDC1, CD36, ZBTB16, ELK4, ZNF420, ST3GAL1, TRIP12, SFRP2

Column: pcbi.1010761.s009.xlsx-Endo_GEMs-V3090
Genes (28): YPEL1, EPB41L3, DMXL2, ITM2A, ZNF689, GNL3L, SMCO4, SERPINE1, ZNF611, GIGYF1, PARP4, N4BP3, TMEM88, ZBTB43, TMEM168, RFWD3, NACA2, RAB4B, DMTF1, TOM1, SETD1B, CYB561D2, TUBB6, ZRSR2, CTSD, MAPRE2, TTC39B, USP19

Column: pcbi.1010761.s009.xlsx-Endo_GEMs-V3091
Genes (29): SRD5A3, AMDHD2, KDM5D, WDR54, KIDINS220, KANSL3, TAOK2, IL6R, TMEM62, LPAR6, METRNL, NEK5, PNPT1, RANBP10, UBA1, DGKD, BRPF3, DES, CSGALNACT2, RNASE1, NCOA6, LMBRD2, PPP2R5A, CLASP2, HOXD9, ZNF43, KCTD18, TMEM154, CREB1

Column: pcbi.1010761.s009.xlsx-Endo_GEMs-V3092
Genes (28): IGHMBP2, MYC, URGCP, P4HA2, MFGE8, C2CD2L, ARHGEF6, RANBP10, DAGLB, FOSL2, DLG4, KRT81, CAPN15, QTGAL, RECQL, CPEB4, SLC18A2, CNOT9, APC, STN1, ZNF680, GIMAP5, TANGO6, POFUT4, TBC1D14, LTO1, CBLL1, DNAAF9

Column: pcbi.1010761.s009.xlsx-Endo_GEMs-V3093
Genes (27): UFL1, EGR3, ARAP3, CSTF2T, CKLF, IL6R, RIT1, STAG1, JOSD1, ASGR1, APH1B, SNX18, NDE1, NFIB, NGDN, MCM5, ATP7A, CUL3, SPTLC2, ST3GAL6, CHSY1, IREB2, THSD1, CACUL1, NRAS, SLC8A1, NBN

Column: pcbi.1010761.s009.xlsx-Endo_GEMs-V3094
Genes (26): FBXO42, USP24, XRCC4, DNAJC16, GSR, TFDP2, ARHGEF15, RNF220, CKM, IRF7, NABP1, MTMR12, IL11RA, TGM2, MYSM1, EXOC8, SLC60A2, TMEM106B, WDR76, MAPK8IP3, COX18, DDX51, ATF2, RBM22, FBXO3, PPP6R1

Column: pcbi.1010761.s009.xlsx-Endo_GEMs-V3095
Genes (28): IGF2R, SLC49A3, DNAJC10, OSBPL5, C1QTNF3, GCNT4, ZBED5, OSGIN2, SLC2A13, DHX57, FKRP, HERC3, PKIG, MAU2, TUBB2A, ZNF654, TSC22D2, MAVS, NUDT7, AREL1, KRIT1, NSUN3, GTF2H2, COQ10A, LMBR1L, TMEM168, GHRL, GPCPD1

Column: pcbi.1010761.s009.xlsx-Endo_GEMs-V3096
Genes (25): ZSCAN26, RCSD1, ASB8, TCIM, PDE9A, ARL17A, SLC35E2B, QRICH1, GDPD1, RGP1, ADNP2, NR1D2, PHTF2, SEC23IP, ZFPM1, OTUD1, DHX40, UACA, MGLL, SLK, BTG1, HEATR5B, INO80D, GNG7, NR2C1

Column: pcbi.1010761.s009.xlsx-Endo_GEMs-V3097
Genes (25): BDP1, NOTCH2, ZSWIM4, METTL22, NIBAN2, ABHD10, SLC38A10, ANKRD17, CRTC3, SH2D2A, OTUD1, PAQR7, RGS3, MAN2B2, APLNR, PPM1K, ZBTB39, SLCO4A1, SP140L, TNXB, RBM14, MTMR3, STARD4, MAP3K11, GPNMB

Column: pcbi.1010761.s009.xlsx-Endo_GEMs-V3098
Genes (24): CXorf38, THAP1, NBL1, CASP2, CYB5R5, RAB5B, TRAF1, ZNF506, PDE4DIP, PRKACB, CNN3, LDLRAP1, DOCK5, INPP5F, ASCC3, SLC6A6, GPS2, ALG12, ZNF287, ANKZF1, SMPD3, MATK, MZF1, B3GNT5

Column: pcbi.1010761.s009.xlsx-Endo_GEMs-V3099
Genes (26): SUPT3H, CSGALNACT1, ACVRL1, DPYSL2, ZNF211, GNG2, GNG8, TIMP1, PHF3, TIGD7, TNFAIP6, CBR4, AP5M1, PDPK1, LENG1, FHOD1, HIPK1, CD59, ABCG1, SUMO4, DGCR8, SLF1, CALD1, PDIK1L, PECR, LYNX1

Column: pcbi.1010761.s009.xlsx-Endo_GEMs-V3100
Genes (27): ZSWIM6, ARAP3, AGPAT3, ORC2, RAP1GDS1, EMP1, AP1AR, DNAJC5, ZNF708, PATJ, EEIG2, ZNF480, ZNF224, ARRDC4, UQCC5, ITGA5, HAUS2, TLE1, FAM193B, NOL12, SLC37A3, NGDN, FLCN, UBXN2A, CES1, BLOC1S3, MCAM

Column: pcbi.1010761.s009.xlsx-Endo_GEMs-V3101
Genes (26): WARS1, TCEAL9, SAXO6, KANSL3, TAOK2, TMEM229B, LRIG1, CEP350, RABGAP1, TMEM80, CFD, ASNSD1, IFIT2, ZNF529, ITGA6, SGSH, TULP4, CDA, TRIP12, RASGRP3, SPAG9, KLC1, CITED2, RDH10, MINDY1, CXCL16

Column: pcbi.1010761.s009.xlsx-Endo_GEMs-V3102
Genes (26): SNX10, EME2, WDR83, CALCRL, OCEL1, RGS5, YY1AP1, NNT, EGFL7, SLC5A3, PCNX4, GTF3C1, PUM1, YBEY, TATDN2, GPX1, MAP3K7CL, EPHA4, BHLHE40, DICER1, GPR82, POLR3A, MID1IP1, TVP23C, CCNB1, ZSWIM9

Column: pcbi.1010761.s009.xlsx-Endo_GEMs-V3103
Genes (25): ARMC5, DISC1, DTNBP1, TENT4A, ZNF813, DTX3, ID3, PURA, KBTBD11, SUCO, MBD6, TRPM7, USE1, FAM219B, ZNF665, MOSPD2, DICER1, TM7SF2, NBAS, LMBRD2, LY6K, PABIR2, ST3GAL6, RPUSD2, BEX5

Column: pcbi.1010761.s009.xlsx-Endo_GEMs-V3104
Genes (26): ZNF184, SS18L1, PBX2, SCRN2, AP4B1, C9orf72, G2E3, SOD3, UBN2, NFKBID, KDM2A, GALC, INKA2, HPS3, MMRN2, TRIB1, FMR1, ICAM1, ZC3H8, NT5C2, ZNF776, CHIC1, MMP14, IGFBP6, CMC1, TDRD3

Column: pcbi.1010761.s009.xlsx-Endo_GEMs-V3105
Genes (28): ZBTB20, ZFAT, MTO1, INKA2, DPF2, GNG2, TAF1A, DGCR6, ZNF33A, ZNF182, COG8, CTSD, RBM14, FAM117A, GAK, ZNF800, KLHL12, C6orf47, VAMP4, NFKBID, VILL, UBAP1L, ZNF264, USP36, ZNF331, LSR, UBE4A, LHFPL6

Column: pcbi.1010761.s009.xlsx-Endo_GEMs-V3106
Genes (28): SYP, SPNS2, CSGALNACT2, KIR2DL4, ZC3H6, ZNF184, RTKN2, PHACTR1, IRF2BPL, C2, CMTM4, CPLX1, BORCS6, VPS9D1, PLCL2, MTA2, STX3, APBB1, PRIMPOL, CDAN1, FADS3, HDAC4, TSHZ2, STAU2, TMEM62, GSPT2, TEP1, HMOX1

Column: pcbi.1010761.s009.xlsx-Endo_GEMs-V3107
Genes (24): BOD1L1, ZNF273, MBTD1, SCAPER, AZI2, NID1, HEXD, GPC3, PAXBP1, IDNK, EEIG1, SLC49A3, PGGHG, MYO6, ITPKB, SMARCA2, SPATA2L, ZNF680, IL13RA1, SULT1A3, L3MBTL3, ARMC7, TIA1, ITPR2

Column: pcbi.1010761.s009.xlsx-Endo_GEMs-V3108
Genes (29): MEX3C, ZNF487, DPF2, SP2, TMEM80, DRC12, ZNF181, PTBP2, USP7, SGSM2, ZCCHC10, LPGAT1, UMAD1, ABCA1, GPAT4, ABHD18, GNPAT, PHF2, HAUS2, KRIT1, ZNF836, EXOC4, CLEC4C, CDC14A, LYST, FHIP1B, AREL1, SOCS2, TMEM176A

Column: pcbi.1010761.s009.xlsx-Endo_GEMs-V3109
Genes (26): MSL2, ISG20L2, PPM1A, SLC8A1, NFKBIB, ENG, ZNF284, MEF2D, TLR5, ETV3, FRYL, LRRC27, OTUD5, PRH1, GPR82, TNRC18, SLC36A1, IFIT5, ZSWIM9, DIP2B, CD33, SPHK1, C11orf96, ZNF26, HAS2, HGS

Column: pcbi.1010761.s009.xlsx-Endo_GEMs-V3110
Genes (24): PRRC2B, ELF4, NLRC5, TARBP1, RAB4B, CNTRL, BCL2A1, RABGEF1, HECA, ESAM, EFNA1, GAN, DHRS3, GMFB, TUBB2A, CCDC80, ZNF562, SNX10, F8, THEM4, NATD1, TUBA1B, UBE2G2, PATZ1

Column: pcbi.1010761.s009.xlsx-Endo_GEMs-V3111
Genes (26): UBE4A, KLHL26, PPP6R3, ZNF155, SRD5A3, MT1M, DGKQ, TNRC6A, PITPNM1, TDP1, GNB5, S100A16, PER1, ZNF669, MCM9, TMED8, HS3ST1, ITGA6, GOLGA8Q, NPDC1, RELN, TDRD3, PAPOLG, OTULINL, RAB4B, ZNF605

Column: pcbi.1010761.s009.xlsx-Endo_GEMs-V3112
Genes (26): CCDC3, ZRANB1, RFX5, VWF, PELI1, DBT, SFMBT2, TSPAN2, ZNF557, BRF1, ZNF544, COL5A2, APCDD1, EFR3A, FAM193B, ZFC3H1, CXCL3, PDE2A, TRAK2, CCDC97, MAN1A1, PIBF1, KPNA6, CHKB, LRIF1, DNAJC13

Column: pcbi.1010761.s009.xlsx-Endo_GEMs-V3113
Genes (27): ASF1A, RASSF3, RAB11FIP2, PHKB, DENND4B, SH3YL1, ZBTB38, PLEKHG2, MICU2, CLDN15, HIVEP2, RIC8B, PLXDC2, SLC38A10, TASOR, BMP2K, KIAA0232, ZNF677, ZNF830, MATN3, MLLT3, ZNRF1, SBSN, COP1, ZNF253, ZNF487, ATP8A1

Column: pcbi.1010761.s009.xlsx-Endo_GEMs-V3114
Genes (25): TOP3A, MFGE8, IFIT2, SAMD1, ETFDH, SUPT3H, P2RY8, TSC22D1, FRMD4B, ATXN7L1, FAM111A, IGHMBP2, TMEM135, TMEM255B, RCBTB1, DGKH, RUFY2, PRKRIP1, RNF141, ABHD3, XPC, SCYL2, CDKN1A, KCTD7, SPTY2D1

Column: pcbi.1010761.s009.xlsx-Endo_GEMs-V3115
Genes (25): FRAT2, F8A1, ARMC8, NFATC1, FBXO11, ARID3A, CDADC1, SH2B3, TRAF3, FAABTP, ASF1A, XRCC4, ASAP1, ZAP70, BEND7, ZBTB1, ZC3H10, CHRNE, CREB5, R3HDM1, HCFC2, PPIC, SELP, HSH2D, BLTP2

Column: pcbi.1010761.s009.xlsx-Endo_GEMs-V3116
Genes (27): RPP21, HILPDA, THAP1, SORBS2, P4HTM, CNEP1R1, BCL11A, DGCR2, CCDC174, NIPAL3, DDX19A, TET2, MAP4K4, NBR1, PDE7B, QTMAN, PLXNA3, ITGAE, MED23, PECR, CCDC159, RIGI, VEGFA, ZDHHC1, MLLT10, CNOT4, TMEM63A

Column: pcbi.1010761.s009.xlsx-Endo_GEMs-V3117
Genes (27): NGDN, WDR48, BLTP3B, ABCC1, DDX51, ARID3B, PGBD4, ASNSD1, RELT, SPRY1, NPEPPS, PKN2, CRCT1, TTC33, ZSWIM9, KLHDC1, IP6K1, LTB, UVRAG, NIPAL3, LIPT1, WDR82, BCKDHA, MTUS1, SPRTN, TASOR2, DCAF8

Column: pcbi.1010761.s009.xlsx-Endo_GEMs-V3118
Genes (27): KANSL3, PPM1F, LPIN2, TBKBP1, HEATR1, LMO2, PDE4A, MTREX, CD81, SUPT20H, HHEX, CAV1, LRG1, RAB29, PYGO2, ZNF254, FNDC3A, SPRTN, DSE, EMILIN2, SLC8B1, MON1B, ANKRA2, NBPF15, TADA2B, ANKRD52, TENT4A

Column: pcbi.1010761.s009.xlsx-Endo_GEMs-V3119
Genes (26): SHROOM4, SOX17, CABP4, CCL3L3, TCTA, KLHL36, PTBP2, HIP1, RBM12B, AGA, CD9, TK2, MFHAS1, SBF1, COL4A1, CAVIN2, UBLCP1, OLFML2A, SOCS7, STRN, RPA1, NGDN, PDLIM4, TMEM120A, KRT6B, SGSM2

Column: pcbi.1010761.s009.xlsx-Endo_GEMs-V3120
Genes (25): GRAP, CEP120, LPCAT2, SUGP2, DDX60L, FBXO48, AKT3, NEK7, SOD2, KIDINS220, NCOA3, KIF3A, DYNC2I1, DGKD, ARHGAP27, HIPK2, SIPA1L3, ZNF100, HERC6, LRRC27, CBLB, CDKN1A, NAP1L5, TMED5, CD55

Column: pcbi.1010761.s009.xlsx-Endo_GEMs-V3121
Genes (27): ATG2A, DNASE1, TRIOBP, FES, H1-4, COG3, ZNF267, FBXO3, CPNE2, SAMSN1, EFR3A, PLXND1, STXBP3, SRRT, SRGAP2B, FHOD1, TWIST2, PLPP1, MR1, ELMOD3, ZBTB26, SLC9A8, CLCN7, TMEM87B, GPANK1, PLA2G6, MYL2

Column: pcbi.1010761.s009.xlsx-Endo_GEMs-V3122
Genes (26): SHLD1, IPCEF1, ZNF253, AHR, CREBBP, FBXO9, SIPA1L1, GNAQ, ZNF567, NUDT19, LAMC2, CWC25, ELL2, PTGR3, CAPRIN2, KLC1, LY96, BMP2K, CLSTN3, KIF3A, RHOQ, ATF5, EP400, ZBTB44, ZNF426, SRGAP3

Column: pcbi.1010761.s009.xlsx-Endo_GEMs-V3123
Genes (27): CCL28, MIS18BP1, CFAP20, PTPN22, EP300, FCGR3A, SETD2, TRIM52, EHMT2, ALG11, NRF1, STARD3, KLHL24, GMIP, TTYH3, DNAJC5, PDPK1, C2orf76, TRIQK, TSPYL4, FBXO31, PHF21A, HMGCS1, TNKS2, GPD1L, TMCC1, IGFBP5

Column: pcbi.1010761.s009.xlsx-Endo_GEMs-V3124
Genes (25): HAGHL, DDX51, TCFL5, UBE4B, ACSL6, TSC22D2, PHTF1, DEFB4A, GOLGA4, RALGAPB, SLC6A16, SPOP, TTBK2, CNOT10, ODAD3, L3MBTL3, MID1IP1, ACSS2, CIPC, CDK11B, CMIP, IFIT1, RHOT1, UVSSA, CAMK2D

Column: pcbi.1010761.s009.xlsx-Endo_GEMs-V3125
Genes (27): TMEM168, TTC21B, STK11, TYK2, HSPA2, KLF8, WWP2, CDKN1C, DLG4, SLC35E3, CCDC146, ZNF814, ZNF217, RAPGEF3, ZDHHC1, TNKS2, ACTA2, CCR10, ARSB, LMNB1, SLC16A3, CKLF, ZNF493, RNF138, GNLY, PLCG1, USP12

Column: pcbi.1010761.s009.xlsx-Endo_GEMs-V3126
Genes (26): TMEM200A, C1R, GDF15, PTGER4, PLXDC2, BBIP1, RAD51D, TNK2, RNF214, MAU2, GNS, MDFIC, ZNF430, ZDHHC17, PWWP2A, SGMS2, CDK17, STXBP4, ZNF785, VPS45, OSBPL7, POLI, ACAA2, CCDC126, LIPA, PPP1R9B

Column: pcbi.1010761.s009.xlsx-Endo_GEMs-V3127
Genes (25): CTSS, FMR1, ATP8A1, IPO8, TBC1D24, SLC6A6, ZNF251, ZNF266, MAP3K11, KLHL9, PYROXD2, CNN3, ULK3, MAML1, BACE2, LRRC27, ARFGEF1, ZEB1, MEMO1, LRRC8B, CEP192, SLC31A2, CIPC, MFHAS1, TANGO2

Column: pcbi.1010761.s009.xlsx-Endo_GEMs-V3128
Genes (28): DHRS1, TRAF3, FGFR1, SRF, ZKSCAN3, ZHX3, A2M, ZNF527, MED23, PRDX1, ITPK1, R3HDM2, CD34, ZNF264, RGCC, ZNF266, ASPHD2, ADAMTS6, LATS1, RGS3, VEGFA, UPF3B, SIRT1, INO80B, ZNF569, CHD1L, SDE2, DNASE1L3

Column: pcbi.1010761.s009.xlsx-Endo_GEMs-V3129
Genes (27): ARK2N, IKZF5, ZNF383, EFEMP1, INSR, MEPCE, GNPAT, SMARCA2, PRKRIP1, CRACR2A, FUOM, NOL12, KLHL27, USP25, SMAGP, THADA, ZC3H7A, CCNL2, CCNY, ZDHHC6, NPLOC4, TAF13, ZNF687, TPK1, TRIM39, RPTOR, NLRC5

Column: pcbi.1010761.s009.xlsx-Endo_GEMs-V3130
Genes (25): TBCCD1, TRIM25, DDI2, CD200, IL11RA, TSPAN7, RPS6KA5, SLC35E2B, PROX1, TBX1, MCM7, APOE, RHOJ, NUP214, S100A12, PDS5B, HAUS2, ULK3, OXR1, ACAD8, ZNF740, SLC35E1, MAPKAPK2, RAB3GAP2, LEPR

Column: pcbi.1010761.s009.xlsx-Endo_GEMs-V3131
Genes (26): GTF2B, COL9A3, FBXO38, CAMTA2, MAP4K5, ORC2, TSHZ1, DST, UBXN11, SERPINF1, IL17RA, RANBP6, PRKCQ, HMGCR, STRN3, BTN3A1, RPS29, CNKSR3, STX1A, ADAM15, UPF3B, CNOT8, ATP9B, IGHMBP2, ZC3H7A, TMEM87B
